Paper: PMC8472524
Gene lists read by software from the paper's tables and supplementary files (Rummagene). Names were converted to human gene symbols, whatever the organism studied; row order is not kept.

Column: jpm-11-00899.nxml--Gene
Caption: evidence ranging from case reports to FDA and NCCN guidelines in different tumor types (**Table 4**)  Biomarker mutations found in GBC samples. The number of samples with the mutation, associated drug, supporting level of evidence, and tumor where the evidence was generated are indicatedBRCA1ERBB2KRASPIK3CAPTCH1TP53TSC1TSC2ARID1A #
Genes (9): ARID1A, BRCA1, ERBB2, KRAS, PIK3CA, PTCH1, TP53, TSC1, TSC2
